Gene lists read by software from the paper's tables and supplementary files (Rummagene). Names were converted to human gene symbols, whatever the organism studied; row order is not kept.

Genes (14): BAIAP2L1 CBS CD53 CHST12 FSCN2 GLO1 GNE HIVEP3 IRAG2 JRK MYH15 PRG2 RGS14 WDR20
Column: v1.xml-Table_1-Gene_Symbol

Genes (12): BAIAP2L1 GDAP2 HLA-DRB5 JRK LCE1C MRI1 NBPF4 POMGNT2 RAC1 RGS14 SMYD3 TUBB8
Column: v1.xml-Table_2-Gene_Symbol

Paper: PMC4096298
